Paper: PMC10692662
Source: Rummagene, which extracts columns of genes from supplementary tables. Genes are given as human symbols even where the study used another organism, and not in the table's order.

Column: mmc4.xlsx-S3-Gene_Symbol
Caption: activation and TRAIL according to the GeneCards database (n = 43; FDR < 0.05; **Table S3**)  Table S3. αCD3-induced proteins in T cell secretome (PEA data) related to NK cell-induced TRAIL-dependent apoptosis (filtered for search term "NK cell AND TRAIL" in the genecards.org database), related to Figure 3
Genes (1950): PRKCB, TNF, IKZF1, HSPA4, KDM4A, DCK, IL6ST, CDK2, VIM, MLH1, OCLN, TOB1, PMF1, DRD3, NRIP1, AIFM1, MAPT, TGFB2, SLC6A4, FMR1, ITGA6, CD209, ORM1, RAP2A, UNC5A, TIPRL, SRRM2, RARB, RNPS1, STAT4, PDGFRB, MCL1, PARD6B, MUSK, MMP13, SMAD2, EZR, ATP1A1, PTGS2, CCNE1, NTF4, PRKCD, IFNA1, ATP5F1E, SLC17A5, EGR1, MYLK, GZMA, KIF1B, PTHLH, POLR2L, EDN1, CBX7, ODC1, RAF1, MT1E, IGSF1, CRADD, IL12B, SDF4, WNT3A, INSC, PPP3R1, MAN2A1, NET1, CCT8, CCT7, ATM, TTN, CD19, BMP5, NDUFS1, CDKN2A, GZMB, MAPK12, ADORA3, RHOA, BICD2, PLK1, XAF1, ERAP1, TRPV1, ITGB2, CD34, MTCL1, LGALS1, IL12A, PSMA5, MACC1, CXCL5, CD248, RUVBL1, CSF2, CLEC4C, SPAG6, HSPA13, PIP5K1C, GNRH1, CRYAA, MSX2, LIMK2, WDR77, CAD, CXCL12, SLC25A13, RIOK3, PEA15, ZYX, ARHGAP26, H2AX, DDX56, FASLG, TIAM1, CX3CL1, MSN, RBM5, JUN, SLC18A2, CRB1, CTSD, MAPK13, SLC6A2, COL5A1, SPATA4, VRK2, SELP, FUT6, AHSG, POLA2, TMEM51, TRIM63, ST6GAL1, EML4, PNOC, TRIM59, NCOA3, FSHR, RHOD, HAVCR2, TAOK3, TPP1, CAMP, BTK, CYP3A5, IFNB1, APOH, CHTOP, IL5, ITGAL, RPS21, PDE10A, SPARC, WWC1, F7, PGR, FBRS, FLOT1, CDA, ATP5ME, NFKBIE, BSG, MAD2L1, GCNT1, GYPB, GADD45A, EZH2, HSF1, MAPKAPK2, MID1, FGF10, STRADA, IL17A, TNFRSF10A, LGALS3, CALU, AURKB, IL13RA2, EPO, ARAF, MTDH, ACTG1, AXIN1, DCN, EEF2, PXK, H3-4, FTO, OPRK1, COPS5, PAK2, HNRNPK, MAP2K7, HRK, MLN, OTUB1, IQGAP1, AAK1, RPS6, KRT18, NFKBIB, BCL2A1, APPL1, ACSS2, NAB2, NUDC, FAM133B, CCR7, FAT1, SCN7A, CLU, IL21, ASCC1, ABI1, BCAR1, AXL, CCKBR, HMOX1, NR1H4, IL2, ERCC2, KSR1, EFNA5, HLA-A, SHARPIN, ADORA2A, BAK1, BMP2, PRKAA1, FGR, PON2, AGK, TRIB3, FHL2, ENTPD2, LSM3, C1QA, MAP3K14, BAG2, DNASE1, KIR2DL3, CCNYL1, FLI1, CADM2, FLT3LG, F2R, DVL2, RPS27A, CSNK2A2, PTPRB, EEF1G, PRKACG, PROM1, NAE1, BOK, IKBKB, BRAF, MYG1, SIVA1, JDP2, SELL, PKM, TLR7, CDC42, NFKBIA, CDK5, SCN5A, MX1, GPBAR1, ANGPT1, MAVS, CSNK1A1, ACE, GMDS, TRPC1, SDHD, SELE, NEDD9, RASA1, HTR3A, MAP3K7, CDKN3, GABRA2, AGTR1, CXCR4, DAP3, DDB2, YTHDC1, DHX9, VDAC2, CAPZA2, ATP7A, AKT1, SLC25A10, PARD6A, HTR2C, ATF5, MVP, ATF1, TTR, CKS1B, MMP12, NR4A2, CAPZB, TRMT11, NOS2, GALNT14, LRP5, IKBKG, FGG, NOXA1, PRKAB1, WEE1, DRD4, USP8, HIC1, DNM3, NAP1L1, JAK3, CCL4, PROCR, NOTCH1, IFIT1, EIF2S2, HDAC2, MPV17, ARRB1, PSIP1, IFNA2, RFK, CALCA, PPP3CC, ANGPT2, CEBPA, GAL, CYP2R1, SORT1, GABBR1, SLC6A3, MB, SEC61A1, TLR10, KITLG, TNFSF14, HAX1, BUB1, NUAK1, SKP1, PROC, ADORA1, RAN, OCRL, TNFRSF12A, CD1D, KRABD4, PLAUR, RIOX1, FNDC8, PARP1, TMEM178A, PTH1R, CIITA, DPYSL3, KRT8, MARCHF8, BECN1, LAIR1, DDIT3, TRAF1, LIN37, CD86, CASP3, ADGRG2, PTPN3, EMX2, XRCC5, SCRIB, TMPRSS15, TH, KIT, MYCT1, GORASP1, XIAP, PTEN, FKBP5, TUBGCP6, GCN1, PIEZO1, CDKN2B, RHBDD1, EHF, PLSCR3, NR1H3, CST5, SERPINH1, IPO7, CCR5, PLXNB1, PRSS50, RB1, CTSG, MYO5A, GFAP, NCKAP1L, SFTPD, USF2, ACKR3, GJB1, MAP2K2, RUNX1, CLK1, PML, FOXA1, CCK, PPHLN1, TCF21, RIGI, CASK, NTS, PACS2, NGFR, RASSF1, FYN, SRC, NFE2L2, TP73, CFLAR, IFIT2, COL6A2, GATA3, TREML1, SLC9A1, ATR, PRKAB2, MMP9, BAD, TCEA3, DRD2, DAXX, IRF5, MAP4K2, PPARG, RELT, YY1, UBE2N, ATP5F1D, DSP, CASP1, IRF3, PRF1, P4HA1, NEK9, HMGB1, TP63, AK2, SHH, NFIL3, NOD1, STK4, PDE4A, LMNB1, BUB3, GRIN2B, CA9, F11R, BCL2, PRKCA, TREX1, CPM, BTRC, AP2B1, PARVA, ADAM17, AKAP17A, APCS, DRG1, GNG4, ETV6, KCNH5, CRHR1, SERPINE1, NME9, CCNE2, PRY2, ID1, SPHK2, NEK4, TNFRSF8, PPCS, MAP2K5, SLC36A1, RACK1, BAG1, APOA1, OXTR, RNASEL, JAM2, HBD, CDHR2, SIRPA, MYC, AKR1A1, CCNG2, CABYR, ASAH1, COMP, CSE1L, MCM5, PLCG1, TP53, PIK3CA, DLGAP1, CTRB1, VCAM1, CD99, RBM24, KIF2C, CD40LG, HAS2, SSBP1, PPP1R15A, TGFBR3, SVIL, OXA1L, IL18R1, IL27, NTF3, NAIP, GIT1, NFIC, CHMP2A, EIF4E, NR3C2, PBX1, RBMX, CALR, STAMBPL1, PRKCZ, CYP3A7, CASP8AP2, UMOD, CASP8, RALB, CDK16, BCHE, YBX3, FCRL6, BHLHE40, CIBAR2, SLC16A4, MNDA, TXNDC5, PKP2, VCAN, GAS2, MAST1, CORO1A, HTRA2, UCP3, NOX4, CDK15, TAFAZZIN, EPHA3, COPS2, TNK1, TNFRSF17, STEAP3, CSNK2A1, BABAM2, PRKCI, DDX21, HDAC3, PACSIN2, SIPA1, ZNF598, TOLLIP, CHEK2, ATP5F1A, CASP4, NOTCH3, TGFBR1, UBASH3B, GYPA, CAPN12, TNFSF13B, P2RX1, IFIT3, CTRL, ZMYND10, BAG4, ARHGEF2, ITGA3, USP6, CSF1R, ZC3H12A, CHAT, XRCC1, BEX3, UMPS, TUBB4A, SST, SOCS7, VPS16, CHUK, CCNF, KAT2A, BNIPL, MAP3K2, VEGFC, DUSP11, CBLB, PIK3CG, DLX2, CES2, IFI44L, PTPRC, USF1, CDK7, KLRG1, CASP10, SCN4B, PICALM, PTK2B, FGD2, SHCBP1, PTK6, E2F1, MTREX, TAL1, SFRP1, ERBB3, HSP90AA1, HNRNPM, RTL10, ABCC3, CDK1, SLX4, CRCT1, EGF, TNFRSF11B, CCT3, ENO1, CSF1, CETP, COL3A1, TNFRSF9, ITGB1BP1, H2AZ2, TRIM27, SSTR2, GRM5, PYY, PKMYT1, TNFAIP3, IMPA2, ITGAD, NFKB2, FSCN1, SMPD1, KHDRBS1, GIPC1, CCND1, MAP2K1, PRKAR1A, BLOC1S2, CXCL10, FOXM1, ITIH4, FIBP, GSK3B, CD7, CALCR, EPHB4, LIN52, C1QC, GNB5, MAPK14, BCL10, MRPS31, IL1RN, CLDN7, TIMP2, BMPR2, MARK3, CARD8, PLAGL2, RUVBL2, MX2, CNBP, NPC1, NR4A1, RPS6KB1, XRCC6, STAT5B, TUBA4A, FOXP3, KDR, CLEC12A, SDE2, CHRNA3, CCN1, GCG, IRF4, WWP1, IL37, DNMT3B, PRPF8, WNT1, MAP3K12, DEFA5, STAT6, ATF3, MMP7, CCR3, CD47, GRM3, BNIP3L, SUPT16H, FHIT, PTMA, PLP1, TNFRSF4, NFKB1, PCBP1, GRSF1, SOD2, CHRNA5, CRP, BAX, TNFSF15, F3, IL2RA, DCX, CASP9, TGFB3, EIF5B, ATF7, PRTN3, TGFBR2, FAS, PYM1, CD59, MARCKS, CCNG1, PPP2R1B, CYP2D6, DAPK1, AGT, MAPK9, PPP2CA, RDX, CX3CR1, LYLDT1, SHROOM3, TNFSF11, GH1, KDM2B, PTP4A1, HRAS, PPP1CA, MAP2, MERTK, IL15RA, TNFSF18, DNAJA1, NUCLEOLIN, CASP5, ADCYAP1, IL10, RIPK2, CYLD, ICAM1, SKP2, GPNMB, BMP7, F5, PTPN13, VANGL1, SIAH2, CAT, PPP1R14B, CRKL, NUP205, SRF, PRDX6, DPYD, FEV, BCL2L12, DDAH1, UBP1, SESN2, C1QB, SPI1, LGALS9, RPL37, TPTE2, SLC26A2, SMPD3, ACSL5, INSIG2, CDK11A, P4HB, COPS8, UBE2C, CD70, TSLP, AURKA, PRH2, SCAF11, GIT2, F2RL2, PRDM1, ATP5MF, PLEKHJ1, AKAP9, PDLIM5, CDH2, PSMA4, ITPR1, PSMG2, PARD6G, EIF2AK2, NCR1, TNFRSF1A, IGF1R, HDC, ZNF804A, PRKCQ, DTX1, PTGFR, GSK3A, DPM1, OPA3, NAMPT, ANAPC2, RPLP1, NOL3, MTCH2, RBL2, CCND3, KLF2, UBC, IFI27, PBK, RSU1, PTK2, RPS6KA2, USP1, CHERP, ATP5PB, IL13, COL4A2, SELPLG, TOP1, ACHE, PEX13, STAT1, TPR, BIRC5, HGF, RELA, GCLM, STAT3, CEP170B, SDHB, BRCA1, FBL, MAPK10, EMILIN1, CD36, YWHAB, MAP4K5, DAPK2, PLA2G6, FUS, MUC5AC, MAP3K8, DYNLT2B, GPATCH8, CNTF, PABPN1, PCSK4, HSP90AB1, PSEN1, MYOD1, RIPK1, HDAC6, SOCS3, MCM4, ATP5MG, ARID3B, CXADR, RSAD2, MARCHF1, CTNNB1, ABCF2, PRDX1, CCR1, DEFB4A, IFNL3, IL1B, EMG1, PMAIP1, MAPKAPK3, SP3, ANXA2R, DDX5, BAG3, IER3, TNFSF13, SFN, SPTAN1, MAP4K3, LIMS1, CTSB, ADIPOQ, PRSS55, ITGAV, THAP12, RFT1, GUK1, MSX1, ESR1, GCK, IRF6, RRM2, CRYAB, TIMELESS, LEP, C2CD5, ZNF354A, EBAG9, IRF9, SIRT1, LLGL1, TRAF6, PHLPP1, GSTP1, YWHAE, LYN, CYP2C9, ADCYAP1R1, SFPQ, IFNG, MEFV, DYNLL1, SNAI1, CDCA7, APOD, AVPR1A, ISG20, EBF2, C1QBP, PPP1R12A, SQSTM1, MYO1B, CD247, PNLIP, RYR3, NCOR2, FLG2, TNK2, FGF3, SERPINC1, STK38L, BCL11B, ALDH3A1, CALM1, DST, ALYREF, MAEA, RPL39, ESR2, GSTK1, B3GALT4, TMED7-TICAM2, SLC25A47, NCOA6, SUB1, PDGFB, REL, PNP, PUS10, EYA1, RNF41, STAT5A, DLG5, UNC5CL, TXNRD3, TNFRSF1B, DNAI7, CSF3, SNRPD1, SLC39A7, RBX1, ACIN1, PIK3CB, CREBBP, KLF10, EPS15, MUC1, CXCL8, ITGBL1, HSFX1, TERT, CAMK2G, TIMP3, RPS6KB2, IRF2, TNFSF9, LMTK1, PYCARD, TRPM7, IL33, UAP1, TRIB1, GBP1, EMILIN2, CAV1, KIFBP, NF2, CD27, RING1, BCR, FBXW7, TMEM154, RIOK1, LGALS3BP, OSCAR, PLAG1, PDGFRA, RFTN1, DIO1, TICAM2, SCN10A, PTPN2, HNRNPA0, GRK1, FOXO3, MXD1, CLIC1, NBL1, HECTD3, ZEB1, IL1A, EIF2B2, TIMP1, PALS1, P2RX7, HPS3, HTR1A, CTLA4, PLG, MAPK8IP3, CKAP4, KALRN, ABT1, CADPS2, ARRB2, SLC18A3, MYO9B, SSRP1, CD28, CD74, KLRD1, ABCB1, FAM234A, TUBB6, GNB3, EIF3C, ITGA5, IMMT, DCUN1D2, SCN2B, ATP5PD, MATN2, MLKL, NOS1AP, UNC5B, ROCK1, HMGCR, RPAIN, JAK1, SOAT1, TTF2, UBAP2L, GRP, CUL3, PEBP1, CCL8, TYR, CD226, GAP43, NOS1, ATP6V0E2, MAPK8, SLC25A1, TFDP1, SHBG, ALB, UCN, TRAF3, RCN2, PKP3, DNAJA3, CASP7, YWHAH, MFSD2A, PLPP1, UCN2, CRH, HDAC5, LAMA5, YWHAQ, PHB2, MBP, IFIH1, APAF1, SLAMF6, C1GALT1C1, TNFRSF18, IL18, LRRC59, IL15, CCNA1, ICAM3, F2RL1, SYNJ2BP, AP5M1, AR, USP9X, CR2, NUP98, ITGB4, ANKRD54, LTB, SMAD7, PTGS1, CCL5, FBXO11, MCM7, FOXP2, TFAP2B, HNRNPDL, AGRP, STOX1, IAPP, TOMM70, TLK1, VAMP3, AKAP13, NIN, PTPN11, MAPK8IP1, SERINC2, EP300, DDR2, GPT, SFXN3, NLRP12, TNFSF10, PITRM1, IFNAR1, LTF, TLR6, LCN2, MCM2, MAP2K4, DENND6A, TSPO, DFFA, HSPE1, TEX30, MAOA, SGF29, BDNF, HELLS, KIR2DL1, CD44, CYP4X1, MAP3K6, TNFRSF13C, BIRC7, WAS, ADNP, RPS6KA5, TRPV3, LIN7C, EN1, HNRNPF, MAP3K4, HCRT, OPRD1, AGAP3, SGK2, CAPZA1, MAPK3, PTGR3, PPIA, EPHA2, TP53INP2, KRAS, FIS1, AKT1S1, ZBTB24, GFER, LMNA, SLC7A5, IL3RA, CYFIP1, SCN2A, TRIM28, ABCA1, CTSE, DNMT1, IKBKE, ARAP1, SH3RF1, CD80, CUX1, SYK, MAPRE3, FADD, ZNF589, SLC16A1, COL18A1, SCN3B, SLC25A22, SFRP2, SOST, GLI2, PDGFA, FN1, BMP6, CASP2, STS, COL1A1, NGF, CD4, GRIA2, COPS3, YAP1, ARHGEF26, CTNNA1, RAB10, KLRC1, KPNB1, DNMT3A, PRDX4, BCAS2, GMEB1, ZFP36, TLR9, MYO1D, PAK1, ERF, CCT2, SLC25A14, EDA, AP2M1, RBL1, TNFRSF10B, LY96, CD151, MALT1, RAB3D, CYP1B1, TUBA1B, DRD1, CSTA, LEPR, VDAC1, LAMP1, CDK4, NOAZFP, CXCR5, ATP5PF, ACTB, BID, CD40, PICK1, MC4R, CENPM, PDCD1, CAMK2D, CCNA2, SNAP25, DEDD, GPS1, DSN1, GBA1, BRCA2, PRNP, CD14, CHRM2, PSMA3, RPS6KA4, ELK1, LCK, DEDD2, DAPK3, GOLGA2, SERPINE2, FOS, UBE3A, YWHAZ, TBX21, EWSR1, TNFRSF11A, HLA-E, VCP, COX5A, CD22, IRF1, EEF1E1, ATF2, WNT5A, PRKCE, CUL1, SNAP91, LITAF, IFNK, CSAD, TRIB2, CTSK, MAPK11, CCN2, ITGB3, SLC12A2, MDC1, RUNX2, MAOB, TNFRSF13B, ITGAM, TCP1, SIK2, PACS1, RFC1, RPL8, PNLIPRP1, TPM4, TRAF4, ITGB5, MAT2A, MAP3K5, FOXL1, ABAT, SIN3A, ILF3, LBR, HNRNPH1, DDAH2, IFT57, ACTA2, GPR132, NPY, SCN9A, EMD, NR1H2, ARHGAP4, PRKAA2, CDKN1B, IL32, UBA3, TGFB1, TANK, AKAP8, PXN, BACE1, AKR1B1, COPS4, RTRAF, NUAK2, OR2A2, C2, PVR, WASF2, VEGFA, PTPA, COPS7A, WWTR1, SRP72, PLK3, GRN, CCT5, AKT3, CMTM5, MET, DCC, CDK6, ABLIM1, INS, TAP1, CYB5A, IL6, ATP5F1B, S100A9, IGF2, AP1M2, CHRNA9, GSN, BIK, KAT2B, RICTOR, CDC27, ICOSLG, PTPN6, ATP2A2, IGF1, DCAF7, BUB1B, TSSK6, TLR4, ZDHHC3, MADD, LTA, CDH1, PRKRA, FUT3, HSPA2, CACNA1A, CDCP2, DELE1, PSMC4, CCL2, F13B, SERPINF1, NTRK2, MOB1A, KIF1C, HUWE1, CHI3L1, ISG15, PLP2, DNAJA2, MPC2, PIK3C2A, HBEGF, PGF, VDR, NEDD8, MAPK1, SRSF6, PPP2CB, HIRIP3, IL6R, THBD, C3, STK38, CCR2, EIF2S1, ANOS1, SLC25A5, CNR1, CCDC136, ADRB2, MINK1, RNF183, AP2A1, ACTC1, ATP5IF1, ZMYM4, FPR2, MMP14, FLT3, CDKN1C, CDH5, MTHFR, TF, JAG1, IRF7, GHRL, ABL2, APP, MAP2K6, IL24, POLDIP2, TLR3, PAFAH1B1, BIRC3, RHD, BTG1, SLC25A11, PTAFR, RNF113B, WDR20, RELB, SETD4, TCF3, PSMD6, NOLC1, CAMK2A, BIRC6, PTBP1, HMOX2, LILRB1, HTATIP2, TWF1, ROS1, CASP6, DUSP3, CHEK1, HTR2A, SCN1B, EIF2A, THBS1, ALPP, PDPK1, CTBP1, ZFAND2B, IL18RAP, STUB1, ERBB2, MMP2, PRL, ABL1, JUNB, GPR78, ALK, PAWR, IFI30, ASMT, NDC80, WASF1, FKBP1A, ADAT2, SMARCB1, IL7R, GNG12, DLL1, PRKAG1, GADD45G, SPP1, APOBEC3C, MGMT, CCL21, IFNL2, BIRC2, GSR, CISH, BBC3, DNM1, OPRM1, CCNI, CLPS, COMT, PI4KA, TNIP2, SNCA, TTLL3, NACC1, AHNAK, MSI1, PARK7, SCN4A, TIMM50, CDKN1A, LIN54, PTPN1, ACTA1, PSTPIP1, BNIP3, GAS6, TEK, SOD1, TMOD3, NTRK1, PSMB5, BYSL, ARHGEF11, CORO1C, PRPSAP2, CES1, SPINT2, HSPB1, HSPG2, CUL7, RPN1, FOXO1, SCAF4, EPAS1, SSR4, HSP90B1, FAIM2, STK40, DEFB1, MAPK6, CD274, TMEM94, ICOS, MPO, MBL2, BSDC1, CHKA, SNRNP70, DLG1, CTDNEP1, CARD16, ITGB1, TECR, LIMK1, TCTA, TNFRSF14, APOB, HSPB2, GDNF, ARHGDIB, PRAME, IP6K2, MDM4, TRH, XPO1, EGFR, MIS12, GLRA2, ZBTB20, OSM, RABEP2, PPP6C, CCL3, CYCS, HOMER1, MAP4K4, PPP1CC, NSF, TRIM21, TBCK, MAP2K3, BGLAP, TRAF2, NSD2, SNTB2, S1PR1, NDEL1, ATP7B, ITGA2, CAB39, EFS, CCDC47, TRAF5, PPP1R1B, RPA1, CREB1, SCYL2, ACCS, UBTD2, IDO1, AFP, MAP3K3, ATF4, BCL6, MUC16, PRRT3, VCL, UBE2D1, ZNF311, TCF4, HAL, DNAJB11, CAPN2, CXCL2, CCNB2, CDK3, HDAC1, SPTBN1, BCL2L1, ERN1, ERH, DTNBP1, NAP1L4, FAM120A, CSPG4, DBH, TYK2, PRKDC, GGT1, RTF1, TYMS, NPM1, MOBP, TGM2, CNOT2, HTT, ASXL1, TUBB1, WNT7B, BAP1, TLR2, MAPK15, TNFRSF10D, ORM2, ILK, MED28, TNRC6A, RCN1, CSNK2B, LRP6, SIGMAR1, CCN4, AGER, INHBA, CDC20, IFI6, CYC1, ATP5F1C, GRIA4, NPPA, MGAT4B, PRLR, TMC8, POMC, KATNIP, NCR3, C11orf65, NACA, EFCAB14, MOB2, SLC22A2, HSPA1A, MAPK7, EEF2K, AKR1B10, ACVRL1, DTNB, CENPH, TAB1, CCKAR, DNM1L, FREM1, COPS6, HTR1B, CXCR3, S100B, TNFRSF10C, ATP5MK, TOMM22, CKS2, HRH1, BCL2L11, TGFA, OLR1, CYP2C8, LASP1, TAB2, RPA2, NF1, ZFC3H1, HIF1A, DAG1, STAT2, DLL4, RNLS, DAOA, ZC3HAV1, RBMXL1, SLC2A1, DIABLO, PDYN, RAC1, DHCR24, SMAD4, DDR1, CXCL1, TPM3, ATF6, SLC25A12, TRPV2, APOE, SORL1, STK11, HDAC9, CCL25, CCT6A, AKT2, TNFRSF25, ATAD3A, CCL20, MAGED2, SIX1, APPBP2, BCL2L2, FASN, PRICKLE1, ITCH, CD9, CABLES1, BMP4, BLK, CDC25A, CAPRIN1, ITPR3, FES, FGFR3, PIK3R1, CLTC, CMPK1, SP1, TNFSF4, CBL, GATA4, BEST1, RAB14, USP18, HSPH1, KNL1, CD244, INHA, HTR2B, FLT4, DDIAS, EMP3, F2, OBI1, EPCAM, USP35, SYT1, ADA, POMGNT2, GRIA1, NFATC1, NOG, EIF2AK3, CABLES2, TNFSF12, TRPV4, GRIN1, MAGED1, TRADD, MAP4, MAP3K1, LLGL2, CYP3A4, NCAM1, CACNA1C, ADPRH, NT5E, KLRK1, NRG1, WT1, LTBR, NUF2, NRG3, EIF3J, PATJ, CORO2A, BLVRA, FGF2, SLPI, SCNN1G, ACTG2, MIF, TKT, GAPDH, CCNB1, ELF2, MYCN, POMT2, DFFB, TNFRSF6B, NR3C1, PTPRA, RALBP1, MOAP1, TADA3, PLK2, CPT1A, E2F4, SRMS, AGR2, NUP93, STMN1, YWHAG, CCT4, ERCC1, TOPORS, TICAM1, CCNC, MKNK1, AKAP1, MC3R, SDC1, NONO, IL27RA, SH3KBP1, KCNH2, IL4, FLOT2, MTOR, PEBP4, JAK2, FBXL13, AMFR, CHRM1, XBP1, RAC2, UCHL1, PSMA6, SRPK1, SUN2, PRMT5, CCND2, CARTPT, BCAP31, NRP1, PRODH, CXCL11, DHPS, G3BP1, PCNA, SCARB2, TNFRSF21, GNAS, IRAK1, POT1, SKAP2, HSPA5, F9, DLX3, ADGRE2, SOX2, USP40, ZMYM1, KL, PLAU, FGF20, CDK13, ANXA5, RUNX3, IGFBP3, SEC16A, ATP5PO, EPOR, MGAT2, TUBB2A, PRKN, RPS6KC1, IL13RA1, HDAC4, SLC5A8, PDCD4, PIK3C3, ANAPC1, TAT, TNFSF8, ERBIN, VHL, PCGF5, MDM2, SLC6A1, ACE2, LMTK2

Column: mmc3.xlsx-S2-Unnamed_0
Caption: and absence of α-CD3 Ab stimulation, followed by comparative bioinformatic analysis (Tables S1 and **S2**)  Table S2. αCD3-induced proteins in T cell secretome (PEA data), related to Figure 3
Genes (83): OSM, CXCL9, RNF149, LIF, TNFRSF10B, TNFSF14, FAS, CXCL13, CTLA4, IL5, SERPINE2, LRIG1, AMIGO2, GZMA, IL4, TNFRSF9, LTB, TNFSF9, FASLG, SEMA7A, TNFRSF10A, NAAA, TLR3, PDCD1, XCL1, TNFSF8, IL2RA, CCL5, IL18R1, FURIN, TMEM106A, CD2, LAG3, NOS3, IL32, TNF, IL3, CEP43, CSF2, TNFRSF8, HPSE, CLEC11A, CD69, TNFSF10, CD164, IL9, NELL2, PRRT3, PDGFA, LAIR2, IL22, GDF15, CD70, CTSC, TNFRSF1B, CST7, GZMB, IL13, TNFRSF4, IGF2R, CCL4, TNFSF12, LAMP1, IL10, CRTAM, IFNG, SFRP4, RELT, LTA, IL17F, M6PR, CXCL10, TCN2, IL2, CD83, RPS10, IL17A, CD40LG, TAX1BP1, TNFRSF14, ITGB2, GZMH, CALCOCO2
